Paper: PMC12592574
Gene lists read by software from the paper's tables and supplementary files (Rummagene). Names were converted to human gene symbols, whatever the organism studied; row order is not kept.

Column: 262_2025_4209_MOESM3_ESM.xlsx-Sheet_1-GENE_NAME
Genes (26): MUC3A, ZNF727, IDH1, TMPRSS4, MUC6, ACTN1, RAD51B, TP53, CTNNB1, PSMD2, ZNF714, NRAS, DPY19L2, DLAT, TNC, DCHS1, MAP3K2, MUC4, EBF4, TRIM26, KRAS, LPGAT1, BRAF, UEVLD, PCDHB3, RBFOX1

Column: 262_2025_4209_MOESM6_ESM.xlsx-Sheet_1-2nd_immunogen_Reference_Name
Genes (60): PRUNE2, DYNC1H1, DNAJC11, PHF8, TTBK1, MUC2, SURF6, SAP130, DNAJC10, SLC27A3, CSMD3, ADAR, SUN2, SOSTDC1, AHNAK, EHBP1L1, TEP1, BICD1, ABI1, RAB11B, DHX37, CHD6, GIN1, NRP1, NKAIN1, GGA2, AP1B1, CENPM, OGT, YKT6, ERF, ZNF233, PIGO, CUL4A, EXPH5, QTRT1, MYH14, PLEKHG1, DNAH2, KRAS, MYO5B, POLR1E, TGM6, BNC2, CHP2, LMNB2, TAX1BP1, GLDN, FKBP15, CTR9, ZBTB46, FILIP1, SPG11, MAP2K2, RPL3L, CHD9, ONECUT2, IGSF23, CCNH, C1orf50

Column: 262_2025_4209_MOESM8_ESM.xlsx-selected_epitopes_summary-Gene
Genes (22): SCD, KCNA1, JAK1, TGM6, TRIM26, PHLPP1, ABHD12B, NRAS, CDC20, TP53, CCNYL1, KIF17, PTPRS, ZBTB21, KRAS, HHAT, TUT4, NOX4, HS6ST1, SRPX, ZFYVE27, CDK4

Column: 262_2025_4209_MOESM13_ESM.xlsx-Sheet_1-GENE_NAME
Genes (182): GDAP1, NDC1, OR4B1, CTSB, MYO5B, ITGA11, LAMA1, PSMD2, SKIC3, RAC2, ZNF483, AKAP6, MDGA1, GPATCH8, ZNF680, ABHD12B, WDFY1, CAPN13, TMA16, DNAI4, RBFOX1, ZNF536, OR2T3, GTF2E1, SEC24A, PCDHB16, ACADS, CAP2, ZNF727, KIF16B, NAGS, GPD2, NUP210, GRXCR1, DHTKD1, EMC1, TUBGCP2, VCL, PHLPP2, NOX4, FCER1A, LMLN, ZFYVE27, AHNAK2, MAP3K2, CD93, HCN1, FRY, MAGOHB, PHLPP1, TNFRSF13B, KIF3B, SIGLEC10, USP11, CCDC120, TUT4, MTMR11, ZNRD2, ADGRG6, MAP7, C1orf159, SLIT1, DPY19L2, TTI2, POU5F2, PALM2AKAP2, TMPRSS4, ADGRG3, KCNA7, FEZ1, CPQ, XPO7, IMPG2, KARS1, IGDCC4, CPSF6, HSDL1, ITPR2, RAI2, CCR8, LPGAT1, AKAP13, SLC12A4, GNB5, KIF9, RAC3, ENTPD4, NBPF1, TARBP1, KCNH5, H3-3A, FMOD, CNOT9, ITGB4, THOC2, TENM3, MAGEA6, DCAF7, KCNS2, ZFP36L2, DNASE1L1, NFATC2IP, H1-5, SLX4, ARMC9, POU3F3, ASTN1, BOLL, RASA1, PRPS2, KIF1B, RAX, SRPX, PHF13, TACC2, OTULINL, ERBIN, PRDX5, SLC3A2, SYTL4, SKIC2, CADPS2, QSER1, TRAPPC1, TRIM26, NR4A1, TRPC4, DCHS1, TGM6, SEC24D, UEVLD, NCAPG2, VPS16, TTC21B, DLAT, ZNF714, HNRNPU, ZNF485, WDR46, PFAS, EBF4, NLRP2, RCL1, AHNAK, CX3CL1, BCAR3, SEPTIN9, DENND3, RBPJ, USP47, LIN7A, OR4C11, FKRP, ECPAS, TAF3, NLGN4X, TRAFD1, GPM6A, DNAH10, SLC25A48, HHAT, GPRASP2, ENTREP1, TTC39C, GPR26, SENP3, PSMD3, SMARCD3, DDX19B, CHPF, USP31, SCN1A, ACTN1, PHYKPL, NIPSNAP2, RASGRP1, TENM1, PADI4, HS6ST1, TRIM3, GNL3L, RNF10
